Paper: PMC2898367
Source: Rummagene, which extracts columns of genes from supplementary tables. Genes are given as human symbols even where the study used another organism, and not in the table's order.

Column: zbc21092.nxml--Unnamed_0
Caption: line of best fit suggest that, if present, this relationship is less well defined (**Table 1**)  Fluorescence-tagged CLDN protein association with CD81, Occludin, and CLDN1CD81 association withCLDN1CLDN4CLDN6CLDN7CLDN9CLDN11CLDN12CLDN15CLDN17Occludin association withCLDN1 association with
Genes (9): CLDN9, CLDN15, CLDN7, CLDN4, CLDN6, CLDN1, CLDN12, CLDN11, CLDN17
